Paper: PMC6138439 (part 1 of 2)
Gene lists read by software from the paper's tables and supplementary files (Rummagene). Names were converted to human gene symbols, whatever the organism studied; row order is not kept.

Column: EMBJ-37-e100158-s003.xlsx-A_FAM35A_BioID_genes_BFDR_0_05-Unnamed_1
Caption: the presence or the absence of DNA damage (+/− NCS; Fig EV6A and B, **Table EV2**)  Table EV2  Click here for additional data file
Genes (1442): PLOD3 PITPNB PPP6R1 EIF3M SP1 HIGD1A THUMPD1 RHOT2 INTS5 UAP1 RPS13 HK2 KRR1 CACYBP CNNM3 TOR1AIP1 IPO4 CKAP2 UBAP2 ANKRD26 MCM8 NEFL MTHFD1L TPI1 H2BC26 ST13 RTRAF LYZ NEK9 ESYT1 FHOD1 NUP210 PCNT FLYWCH2 DCAKD GMPPB ATP6V1B2 PDCD5 TDRD7 EDC3 ANKRD17 PSMD12 S100A9 USP47 GMDS MRPL14 FOCAD APEX1 PFKM IFIT5 H1-0 HNRNPLL SPCS2 HBB AGPS RRBP1 PIGK FAM135A NEDD8 PPIL2 ATP6V0D1 EIF2S2 EIF4G3 RFK AK2 EXOSC3 ATP2B4 TTC4 PRUNE1 CBX5 PIK3C3 EIF5 TUBGCP3 EYA3 RAB8A STMN1 NAP1L4 LARP4 UPF1 NDUFA6 RPTOR G3BP2 RAB1A FKBP4 SHMT2 OGDH S100A8 NIPSNAP1 CAPN1 COPG1 PTER ITPR2 MAGED2 AAK1 HEATR6 LARS1 MAP2K2 DDX19B SUGT1 EDC4 TMED2 UGP2 LMNB2 ADRM1 ANAPC7 HSPA4 ENAH ACLY HSD17B11 PIP5K1A PSMD10 MRPS30 KTI12 ATAD1 CHMP2B ATP5MG SPAG9 MRPL16 GNB1 TMED9 CLUH NDUFA13 EIF3G MT-CO2 UCHL5 NUP85 PUM1 MRPS2 CPVL PCBP1 CPNE2 USP14 TXLNA LYN UBAP2L RAP1B AARS1 TLE1 CNOT1 NME2 RAB3D MAPK1 DDX49 L2HGDH WDR6 DPM1 SOAT1 SLC1A5 QRICH1 HMGA1 MAT2A CUL5 CSNK1E HDAC6 GLMN GNAI3 GATB XIAP P4HA1 TLK2 BDH2 VARS1 SBSN NRBF2 DARS2 ARFGAP1 ZEB2 TSFM NSDHL LRRC59 IPO9 HSPE1 GNAS MAGT1 SRRT SUCLA2 GPI RUFY1 SPDL1 UHRF1 ANXA6 CYC1 RPS15 SYNE1 FAM91A1 BAG2 WASHC4 CSDE1 GSTK1 RPS10-NUDT3 DRD1 SPTLC1 ASCC3 RNGTT QNG1 SEC22B FBRS MRPS16 CSRP2 CRK UMPS SUMO4 FABP5 GALNT12 TAB2 FMR1 COPE DAZAP1 SCRIB VPS26A DHX30 MRPL47 MRPL41 ST14 SERPINB6 CDK4 RPA2 HMGA2 CDK5 RAB35 FDPS NSF AAAS PTPN23 NUDCD2 ACTR2 FAF2 HADHB DYNC2H1 MT-ND1 OLA1 DEK MRPL48 EPHA3 PI4KA CDKAL1 EZR RPL14 NABP2 CAPRIN1 DNAJC7 DOCK7 TIMM44 PKM DIAPH1 ANXA2 YWHAQ SRM ZC3HAV1L THOP1 GATD3 PGM1 PDIA3 NOP9 MRPL37 DCAF1 NUP160 H2AC19 EIF4G1 FLG ACOT7 PRMT3 ABRAXAS2 PDHX NBAS SALL2 BAG6 RRP8 UBE2O VCP CLIC4 NUDCD3 PCBP2 ZNF598 HNRNPH3 PSMA1 RDH11 RRM1 RRP1 NAA50 PLAA HINT1 INA LCLAT1 ANP32B DERL1 PPP2R1B APBB1 ERCC6L LYPLA2 DNAJA3 LAP3 ALDH1B1 TRAFD1 DDX6 EIF3I TMED5 USP22 AP2A2 RSRC2 FAU GNL1 ATXN2 TDP2 BCAP31 NUDC PSMD7 UBE4A PFAS NF1 SEC31A ABCD3 TLN1 ADA2 PYGB STXBP3 EIF4A1 KIF22 FUS P3H1 CTBP1 STOML2 TOMM40 HNRNPUL2 ATAD3A CTNNBL1 PRKAG1 PHB1 FLG2 TSR1 ALDOC EIF2A HMGB1 LUC7L3 ETF1 DNM3 NDUFA10 BUB1B FBXO22 RSU1 DHFR NTPCR ARFGAP2 GPS1 KIF1B SAMM50 SLC4A1AP LRCH2 MYBL2 SEL1L2 PPWD1 INTS7 PNPT1 USP48 CSNK1A1 STIP1 PLCG1 HSD17B4 ACADM HACD2 EEF1A2 USP10 SLC37A4 MRPS35 RANBP9 ERLIN1 CLCN7 ATXN2L USO1 NCOR2 TELO2 PARD6A MAPK12 GK CNOT11 SRP14 H2BC5 EPS15L1 UCHL3 XPO1 HPF1 SACM1L DNAJB1 AKAP11 MAP2K1 COPA SEC24B DLEC1 GLS POM121C UNC45A STK11IP PIAS1 SHPK GSK3B P4HB RGPD8 FKBP3 LPCAT1 BRAP RFC3 ACTR3C GDI2 VBP1 UPF2 TOE1 POLR2A RAB11B DHX36 SAR1A PPME1 ILKAP DUT EIF3H SLC27A4 COTL1 ATP2A3 HMCES ACAD11 BCORL1 MPP2 ASNS DIS3 AKAP17A EXOC2 URB2 ANO7 UACA NIFK GAR1 XPO6 NAA10 RNPEP OS9 CDK17 RIMS1 SMC4 PTBP2 TSLIG3A PYCR2 TECPR2 GPHN INTS1 POLR2B CYFIP2 PIK3C2A MAD2L2 IARS2 PDK1 MTCH2 ZZEF1 ECD LRRC47 HSDL2 LONP1 MBOAT7 FERMT2 TOR1AIP2 PYCR1 NISCH SRP19 TCF25 XPO7 DDX11 NMT1 NSMCE4A PLK1 EIF4A2 THUMPD3 NOM1 PSMD8 RPL22L1 CDK11A NEFH ARHGAP1 RTCA AHSG RAB10 COASY UBA1 NARS1 WASHC2A POLR2C CTNNB1 GSPT1 GMPS NCBP3 CDV3 MAP4 SUPT6H TRRAP TALDO1 HMGB2 SP3 SNX6 DCXR IARS1 DDB1 MYL12B PDXDC1 KTN1 GORASP2 ARNT POLR1A POF1B SIX4 PRKACA RBM4 SRPRB SLC33A1 CLN6 RBM12B NOB1 NEFM PFDN5 GFM1 MARK2 SLC25A17 ACAD9 PABPN1 MTOR TWF2 HADH HYOU1 HMGN1 FAM169A MTCH1 CSN1S1 PIH1D1 PPP1CC CCDC47 CDC42 DNAH5 HMGN2 RPL36AL STRBP PDIA6 EIF4G2 PRKAA2 PAK2 UPF3B AHCY HEATR3 DHX40 SCN2A STRAP CSTF2 TMEM126A HSPA14 FOXK1 LDHB UCK2 DAD1 ERCC4 UTP25 CELF1 FSCN1 COPS5 PTRH2 APRT TBC1D4 TGM3 CDC37 MRPL15 CKAP5 SETDB1 MCM5 HNRNPDL EIF4H TRMT1L PRDX2 JUN LGALS7B HSPH1 PRKACB LRP4 GLO1 TARS1 RAB3GAP2 ACP2 DLGAP5 PPA2 PAK4 CMAS INO80 RPAP3 VPS51 MAPK3 DCP1A HSD17B10 EEF2 ZEB1 EIF3C TCOF1 CCDC187 PRKCI PICALM SNX2 EMC8 PFN2 HAUS6 POLR1B ACO2 PSMD6 AP1M1 UGDH STT3B DRG1 CDS2 EIF2D MRM3 EIF3F KPNA1 YWHAE TTC9C BID PARK7 CANX SMC5 GTF2H1 UBE2E1 TRMT5 SRP54 DSG2 PPP6R2 AASS TPP2 DYNC1LI2 YTHDF3 SLC25A12 DDX3X VPS35 CDIPT AFG2A GRWD1 GTF3C2 CENPP EIF4ENIF1 OBI1 COPS4 DACH1 AP2A1 PSMD14 RPL7L1 NDUFV1 THADA MARCKS SRSF4 TLE4 CKB DCPH1 FOXC1 ARAF FLAD1 ISOC2 PRKAB1 EIF4E2 TSHZ3 MRPL13 IDE CLPB CTNND1 ITPA UFL1 EGLN1 LRRFIP1 EPB41L2 HLTF NEMF DHX29 LTV1 ARHGEF18 ADD1 YTHDC2 ANKHD1-EIF4EBP3 VAC14 NUFIP2 YY1 KRT80 EIF3A NOMO1 OPA1 YWHAB QDPR CHD2 KHDRBS1 NDUFS3 PRKRA ARF1 H2AZ1 GAK CIRBP PSMB7 IMMT RPS21 CUL3 DYNC1LI1 YTHDF2 PDLIM1 TNRC6B RECQL INTS3 VRK1 PEX14 STAT3 POLR3C PIGT NOMO2 MRPL9 CCT7 RIOX2 ELP1 ADISSP CACNA1G EMG1 SEC23B CCT6A P4HA2 POLRMT TJP2 ABCB10 OTUB1 CHMP4B RAB2A TYMS MLF2 SMG9 PRPS2 USP15 ADGRF4 RFC5 NCAPG RPS10 RPL35 IMPDH2 GNA11 MORC3 FUBP3 PUM3 H2AC6 ILK BTF3L4 SATB2 MUC19 NAP1L1 LARS2 METTL13 SCYL1 AGAP3 NNT PLOD2 HELZ ARF6 SNX1 SEH1L TPT1 MRPS5 MRPS27 BIRC6 SEC11A MRPL28 GID8 AP1B1 OXSR1 CHM NDUFS2 ATP1A1 PFN1 TFDP2 ZC3HAV1 MAK16 PHGDH FRMPD4 CSE1L EIF2B3 SEC61A2 NCAPD3 MCMBP TRIM25 DRG2 MCM3 UBE2D3 NUP155 CDK3 CPSF3 APAF1 IPO7 INTS2 DENND6A CLIC1 ATP2B1 SOBP RO60 LRPPRC INTS12 SEC24C FARSA RSF1 YARS2 USP45 IDI1 ZNF622 ALDH3A2 DNAJC13 HTT KCTD12 PALD1 MTX1 PSMD11 SBDS DYNLRB1 POLR3B GFM2 PSMC3 PGRMC1 DIMT1 TM9SF3 SLC25A4 ASPH AMOT PDLIM5 IPO5 ZC3HC1 ARF5 KPRP MSTO1 UQCRQ EIF3L LDHA MRPL24 NCOA5 HNRNPA1L2 HK1 RPUSD3 RPL34 NUDT2 ETFA ATIC ARL8A CA2 TARDBP AKAP1 ATP5MF-PTCD1 CMPK1 PPIB ATP6V0A1 INTS9 EPB41 UBE3C CYCS H2BC1 FAM120A GRPEL1 COMMD4 ARPIN-AP3S2 DNAJC2 LARP1B METAP2 STAT1 KDM5C TP53BP2 CYP51A1 OSBPL11 EFL1 ZBTB35 BTF3 NDC1 NOL6 GBE1 CLTCL1 PPIL4 RPS6KA3 MRPS34 RAB8B PPIA NCAPD2 RPSA GIGYF2 ABCE1 PPP2R1A MCM10 GABPA ADCY10 PSMD1 SND1 NSFL1C ORC5 NDRG1 ISG20L2 SLC2A1 EIF3D DOLPP1 SRP68 RPS27A BAG3 CSTF2T ELAC2 SUMO1 NPLOC4 POLR1C STT3A TIGAR CBX2 PKN1 DHX16 TAP1 PPP5C CTTN COPS6 STXBP2 RADX HECTD1 BABAM2 TSLIG3B HIP1R RTN4 DSTN PMPCA HM13 U2AF2 PSMC4 NELFB AIMP1 RPS27L PGM3 SNX5 G3BP1 FXR2 SMPD4 PTMA CALR SGTA MAD2L1 RPL37A MEGF6 RANBP10 TTC28 TMEM209 MCM2 PNO1 ACSL4 SEC63 MT-ATP6 PSMC2 PA2G4 EIF4E CBS CPNE3 G6PD EIF2S3 MRPL23 KAT6A TES RPN1 CRYZ DDOST PYCR3 DNM2 CCDC43 CIP2A IDH3B RCC1 H2AC1 PMVK COX5A ABCF1 TLN2 AP1S1 PUS1 CFAP20 TTF2 HDGF TNIK ARHGDIA EIF2B5 CLINT1 GTPBP1 PTP4A1 ATP6V1A MPP1 PAPSS1 PTBP1 USP34 FARSB INPPL1 TCAF1 IQGAP1 AP1G1 YES1 RPN2 CLPTM1 SRP72 PPP1R8 SLK MRPS9 IMP4 AHSA1 MAPRE1 ZYX PSMC6 PEX1 PSMC1 TJP1 MSI1 AARS2 SEC23IP DHTKD1 SCO2 VPS52 INPP5B LRBA AP2B1 CORO7 GSK3A YTHDC1 PRXL2A PPIP5K2 IGF2BP2 EIF1AY CALML3 ALDOA USP19 CEP170 POLR3A COQ8A SLTM ATAD3B AP2M1 WDCP IRAK1 NAA25 DBNL SLC25A24 CSN3 BABAM1 NCLN GNAI2 AFG3L2 INTS4 CDC45 ANXA11 PWP2 TBCE COPS2 HSPA2 ATP5PO PGK1 BUB3 NDUFS8 CAMK2D PTPN11 ALDH2 RBM15B PPM1G ESS2 MAP4K4 RPAP2 COLGALT1 ATG9A FSIP2 DDX4 PPFIA1 PLG TRABD UBE2M CARM1 ACSL3 EWSR1 ATXN10 TFRC CDC73 PMPCB NARS2 KIF16B STAU2 ADPRS RSBN1L CSTF3 RPAP1 UBXN1 COPB2 SRSF2 MPC2 CUL2 PTCD3 USP39 ALDH7A1 FOXP1 CUL1 PDE12 YWHAZ MCTS1 RPS17 NAA35 PSMD2 H1-3 PKN2 MAGED1 ESYT2 VTN SERPINA7 PLS1 HBS1L KIFBP DNAH10 CNOT2 MRPL19 DNMT3A USP24 FASTKD4 CUL4B ABCB8 CDC42BPB ATP5PB ANXA5 PSMD13 HAX1 CS TTC1 MRPS14 EPB41L3 ACTN4 ATF3 DNAJC10 CHORDC1 A2ML1 RB1 GNA13 C1orf35 PYGL RAI14 EIF2AK2 RAVER1 PPP6C TTLL12 ACAT1 ZFP91 WDR75 CDC42BPA BPNT1 GTF2A2 OAT SUCLG1 PFDN2 RABL3 DHRS7B PDHA1 EHD4 NDUFA9 RBFOX2 CNOT10 FLII PRCP ANK2 NIP7 FH EXOC4 RABGAP1L PAICS TUBGCP4 RORA RAE1 NUBP2 RBM12 UCHL1 TRAP1 ETFB ERCC3 PRRC2C HADHA MDH2 PGD SCAMP3 GDI1 IQGAP3 AUTS2 RAB5A MARCKSL1 CPNE1 YARS1 LYAR COPS8 AIP TMEM263 ATL3 YWHAG ORMDL1 RPL37 ERP29 UBE2S VPS45 TRIP12 PYM1 SRP9 CASP8AP2 PRKAR2A HACL2 SLC39A7 FCF1 IGF2BP3 KIF15 PDIA4 GTF2H3 ANKFY1 MAP3K4 AASDHPPT HSPB1 AMFR KDM3A MTHFD1 PRIM2 MRPS25 XPO5 GASK1A C18orf21 IQGAP2 TTI1 SBNO1 CMTR1 CSNK2A2 MTDH RRAS2 CACNA1D RBM19 PLS3 CYFIP1 MKRN2 SPATA7 SLC3A2 NUDCD1 IDH2 ARMC6 SUPT16H RANBP1 MICAL3 TXLNB GMEB2 FDXR SERPINB3 DDX19A ACBD3 TMX2 LIG1 PDCD2L MRI1 DNAJA2 ALDH1L2 TBCB PGAM1 PREP CPT1A KIF2A OXA1L TIMM23 PPM1F RPS5 PSMA7 COXFA4 CAMK2G EMC3 COPS3 SIRT1 CAP1 COPZ1 XRN1 CC2D1A PRKCD TNPO1 MRPL22 ARF4 TP53RK HSPBP1 DOCK11 FBXW11 ANKRD28 MRPL4 LRRC41 FANCD2 NACA USP5 OGA DLAT LAMB2 PRIM1 HSDL1 HDHD5 TIMM29 EMC1 NCAPG2 SEC23A HSPA4L SMU1 ARL6IP5 ORC4 UQCRC2 UBE2N YWHAH RAB14 ROCK2 AP3B2 TXNL1 NCKAP1 CSK PIAS2 BCKDK FKBP8 PRKCSH CYB5R3 PTGR3 LCE1D RAB1B MRPL39 AIFM1 DNAJC11 PIGS NDUFA5 SLC25A22 ZW10 ATP6V1C1 KIF5B LSM12 LUC7L2 UGGT1 EIF5B ZNF644 DYNLT1 RAB13 SHPRH PTBP3 GALK1 ATG7 SPCS3 DUS3L HAT1 LMAN2 SCFD1 ATP1B3 ORC3 PLOD1 BYSL EPRS1 RBM3 U2AF1 TRMT10C MTHFD2 PNKP PPA1 ELAVL1 PSMC5 WFS1 AIMP2 MYCBP2 KIF1A SDR39U1 TFB1M GMPPA SPNS1 PPP1R9B WDR18 ECPAS GCFC2 SAMHD1 NT5DC2 MAP3K7 LTA4H VPS33B UTRN CLASP1 DDX31 FLOT2 TFCP2 SLC35F6 CCDC124 UBA5 EIF3E FXR1 NMD3 TRPC1 NT5DC1 GFPT1 MSN PDE9A GBF1 PITRM1 GET4 FLOT1 HDLBP CSNK2B PPP1CB UQCRC1 BLVRA EIF3B SERPINH1 DNAAF5 ZC3H15 SERPINB12 LMAN1 UBA2 PCLO TAMM41 MT-ND4 MRPL35 GALNT2 TBC1D9B CARS1 IPO8 EHBP1 SUMO2 PGRMC2 IDH1 TMCO1 VPS33A PPAN-P2RY11 HPS5 VMP1 ARHGAP17 GANAB MINK1 ADSL MRPL45 PELO ARHGEF40 ATG2B ZNF24 PLEC PPP1R18 NDUFS1 NUB1 MRPS22 AGK VPS36 NAA15 ALYREF HSP90B1 BZW1 RAB6A GRSF1 PLIN3 ZMPSTE24 RAB7A VTA1 RAB5B

Column: EMBJ-37-e100158-s003.xlsx-A_FAM35A_BioID_genes_BFDR_0_05-Unnamed_4
Caption: the presence or the absence of DNA damage (+/− NCS; Fig EV6A and B, **Table EV2**)  Table EV2  Click here for additional data file
Genes (1487): PAICS CSTF2 CTPS2 AP1M1 SKIC8 ALDH1B1 ACADSB DNAJB1 DHRS7B GMPS SAMD9 COPZ1 DDX51 GCLM CDK11A GALK1 ANKRD17 EIF3D CBX2 TUBGCP2 LYAR TJP2 PIAS1 ACSL4 FAM50B LARP1B ATF3 TRPS1 GABPA TAOK3 EIF4H PGM3 CDV3 AIMP2 HSPA4 PPME1 CUL1 EMC1 MRPS2 PUM3 RALGAPB SUMO1 ADA2 CLASP1 TNIK UGP2 AMFR CSN2 PARN DHCR24 ANAPC7 PRDX2 DBNL PYGB NCAPD2 PSMA7 VARS1 ABCD3 PSMC3 ATP6V0D1 BRD2 GDI2 DNM2 AHSG ACOT7 TLN1 MRPL22 WARS1 NDUFA9 UTRN PLS3 STRIP1 RFC5 BAG6 ANXA7 CUL5 AIMP1 AGAP3 FDPS RUFY1 MFN2 INTS4 HSPA2 MLF2 UBE2E1 ACTR3C SUPT6H NRBF2 YWHAQ UTP25 MAD2L2 DEGS1 TBC1D9B LRBA AP1B1 CDC45 BTF3L4 DYNC1LI1 LRPPRC ZW10 USP10 HK2 NUDT11 DIXDC1 BZW1 PGK1 USP5 SEC24B CYB5R3 OSGEP DTYMK GRPEL1 WRN TBC1D15 SLC25A22 HTT PPP6R3 AASS KHDRBS1 TPI1 CTBP1 PPP6R2 EIF5 HSP90B1 EIF2B1 RAB8A CTNND1 PTGES3 GBE1 UQCRC1 PTBP2 ZEB1 CEP350 HLA-DOB LRP1B AHSA1 QDPR OPA1 STT3A ATP6AP2 EIF4G2 RARS1 H2AZ1 SPTB ADD1 MRPL4 MCM5 EIF2B4 ANKS1A MT-ATP6 HBS1L DDX6 RAB2A POP4 PPP2R1A NSMCE4A OTUB1 OSBPL11 UBAP2 PTPRT ARG1 HMGN2 AP2B1 IARS2 RAB7A CNOT2 VTA1 CCDC47 CIP2A ELMOD2 AFG3L2 PPIA CUL4B EPB41L3 PPP1R12A TANC1 SEC23A N4BP3 TP53RK SLC27A4 YTHDF2 MRTFA UPF1 WDR91 NIPSNAP1 VPS52 ZBTB11 RAB3A PWP2 IMP4 H2AC6 GFM1 SUCLG1 MRPL28 HK1 NOL6 SEC23B INPPL1 DIAPH1 TP53BP2 TXLNA EFL1 C16orf46 PRPS2 COPS5 LARS2 COPS2 TBL2 CDK5 VAC14 NAP1L1 VBP1 ZFYVE1 TMED9 PARP2 ARMC6 CSNK2B MKRN2 TRIP6 OGFR RPRD1A CLPTM1 MRPS25 PSMA3 SLK DPYSL5 TMEM126A COTL1 LMNB2 PTBP3 PHB1 ERCC6L PFAS GRSF1 DOCK11 MTCH1 NEFM MTHFD1 CEP170 CDKN2A CLN6 CDC37 FLOT2 AARS2 SACS GTF3C2 GSPT1 ATAD3B ACO1 XPO6 MRPS34 MRPL39 YES1 MRPS16 TRIP11 URB2 SRSF2 SUGT1 SCN2A YY1 APEX1 ELP1 RPL37A NAA16 CMTR1 STAG1 RSU1 TRRAP GSK3B UBE2M SEC31A EED NR3C1 LAGE3 HPF1 PIK3C2A ANLN RNGTT GTPBP1 PTPN1 VRK1 DNAJC11 PDLIM1 GTSE1 ARF5 EIF4G3 RRBP1 SLC2A1 TNC EIF4E FLYWCH2 POLRMT GIGYF2 SUMO4 OBI1 DHX36 MCM2 APBB1 NOMO2 RO60 H1-0 USP11 GANAB NACA PPP6C LARP4 NARS1 RPS13 ASNS POLR1E MRPS22 LYPLA2 MTDH NT5DC1 SAMHD1 PPP6R1 SPDL1 RAVER1 UBE2N PRKCD UBE3C AP2A1 IPO7 EIF3F KIF5B POM121C EIF3M ANKHD1-EIF4EBP3 NIP7 USP15 GNL3L FKBP4 NCLN FXR2 SSR4 ARF4 BRD9 KDM3A PDXP NCOA1 IFIT5 PNO1 PDCD5 NCAPG RAP2C ALDH1A2 METTL2B AARS1 EMC3 UCK2 HELZ LAMA3 MAD1L1 ATP13A1 PDCL TK1 GPRASP2 OXSR1 DHFR HIRA HDLBP MTX1 PSMA2 SPAG5 NEDD8 MT-ND1 ZNF813 CMAS KDM6A ATL2 NDUFA5 TSLIG3B YTHDC2 CDK5RAP1 SDR39U1 MAP4K4 IPO9 HSDL1 ECT2 MAP3K7 PRIM1 HDHD5 TRPM6 RNF113A TMED7-TICAM2 YTHDF3 HSDL2 STX16 HDGF NPLOC4 PRUNE1 STOM IDH3B RGPD8 ACAT1 USP14 HADHB H2BC26 GPHN PSMD8 EIF2D RAF1 RIOX2 API5 TSR1 CELF1 PTCD3 FAR1 CPS1 PRKAB1 RGPD4 ATP2B1 ESYT2 GK USO1 CAMK2D PSMC5 MRPL37 IPO4 EIF4E2 SNX5 SAMM50 NEK9 CCT7 DOP1A UPRT WASHC4 INTS9 RPL35 FAU SPATA31G1 RRP8 EIF4ENIF1 SLC4A1AP UGGT1 EXOC4 CAND2 HSD17B4 TOMM40 APAF1 TMED2 ATAD3A CPNE3 L2HGDH TRABD NTPCR NLRX1 ATIC SMC5 BTF3 RABL3 DNM1L SLC33A1 SMPD4 RBM4 DAD1 GTF2H4 FANCD2 YWHAG POLD2 KIF2A RBMXL2 RAB6A PPP1R7 HDAC5 NOP9 CYFIP1 CA2 RAB1B ECPAS ARF1 TAMM41 JUN SRP68 UBA1 SEC61A2 IQGAP3 ATP1B3 MRPL45 MAGT1 SQSTM1 RANBP6 HLTF PPM1G MAGED4 TYW1 DCAF1 CHORDC1 NUP210 STOML2 SEC23IP NUBP2 PRKACA EXOC2 VPS13A KIF1B AMOT ABRAXAS2 CDCA5 RRAGC HEATR6 ARNT BLVRA RMP64 CTNNBL1 AFP RABGAP1 DOCK8 ACTN4 CSNK2A2 FOXC1 ANXA5 STMN1 P4HA2 CDK4 BIRC6 DLAT PLS1 FBXO44 DOCK7 CKAP5 PKP4 NAA50 INTS3 CALD1 AFG2B KMT2C NUFIP2 SAMD9L LUC7L3 RPAP3 TBCE CNOT1 CFDP1 CANX ZC3HAV1L XPO5 BACH1 RPL7L1 DYNC1LI2 CALR ABL2 ABCF3 GLRX3 NOM1 LCK CC2D1A FBRS PPIH RANBP1 RPS15 PALD1 RNPEP WDR81 UMPS YTHDC1 PATL1 MTHFD1L CDKN2AIP NCKIPSD SNAPC4 RARS2 PSMA5 H1-3 SPCS2 CHD9 SPTLC1 MAGED2 NOB1 YARS1 TBC1D4 COPG1 KTN1 TM9SF3 VPS35 BCORL1 EIF2B2 COPS8 NELFB PDIA4 KIF20A DRG2 KPNA1 TOR1AIP2 NUDCD2 DDX4 EXOC3 MINK1 DSTN KIF13A LIMCH1 TBCB MRPS26 RAD54L2 STXBP3 FOXK1 PPAN-P2RY11 EIF4A2 RAB10 PLG MCTS1 HEATR3 EIF4A1 G6PD MCM3 PSMA6 MRPL48 HSD17B10 POLR2C ZNF24 LRP1 GMEB2 HEATR5A OAT AP2S1 STT3B COPS6 MRPL15 RCC1 HADH CDK3 FLG2 ATP5MF-PTCD1 STXBP2 TJP1 SEC24C RDH11 AHCY CAP1 RBM12B CUL3 MARK2 ST13 PNP ELAC2 ORC3 COPB2 UNC80 CLPTM1L MRPL16 CARMIL1 ARFGAP1 COX15 CSN1S1 SBNO1 CDC7 PLOD3 ORC5 PFKM EHD4 COX11 SACM1L LMAN1 MED23 EDC3 PSMD2 WDR6 COLGALT1 GNA11 THADA AAAS INTS2 PYCR3 NUDCD1 USP16 AP3S1 PIP4K2C FLAD1 INA TOE1 CRK USP28 SALL2 ATXN2L ALDH7A1 VPS33B DNAJA1 PA2G4 NCOA5 PUS1 PSMC4 NCKAP1 AIP CASP8AP2 EYA3 PCK2 MORC3 POLR1A DNAJC13 WNK1 PAPSS1 NDUFV1 HMGA1 UBA5 EIF3B ANKFY1 NCBP3 FARSB PSMD11 IQGAP2 SRPRB UBE4A DUT MAP2K1 TLN2 GPS1 ZC3HAV1 KIF2C MAP4 PIH1D1 SH3PXD2B P4HA1 PHGDH RPAP1 SEC22B ANXA11 RB1 USP19 ACOT9 SRSF4 RGPD3 TARBP1 PRKAG1 ALDH2 AKT1 RFC3 TFDP2 CHD2 LDHB SND1 NEFL SEC11A UPF2 TIGAR BABAM2 PJA2 TOPBP1 ABCE1 ZMPSTE24 HIGD1A NSDHL AP3B2 SCD5 KIF14 NBAS PSMD7 MAP2K2 TMED5 EEF2 PPIL4 QRSL1 KPRP NOL7 RNF40 HNRNPLL PSMD1 CETN2 MRPL24 SOAT1 ALG8 WASHC5 ATXN2 RPL34 MSI1 MAGED1 SHMT2 PRKACB RPA2 PTRH2 RNASEH2A NOMO1 GNB1 CDS2 SCFD1 ROCK2 AGTPBP1 PRRC2B PPID ADPRS DOLK LGALS7B NDUFS8 STIP1 IPO5 HIP1R UBXN1 KIF3A INTS5 TXNL1 ZNF598 FLII EPB41L5 VTN ORC4 CCDC187 HTATSF1 CACNA1D SLC25A4 DSG2 PTPN23 COPA MRPS17 UCHL1 PPIB DICER1 EIF2B3 STK26 RECQL DNAJC7 NELFA RAB11B MDH2 USP48 NDC1 ETF1 UBA2 NSFL1C ASCC3 WDR18 MARCKS GLMN H2AZ2 TRIM25 C1orf35 INF2 FASTKD5 EIF2S2 IQGAP1 SLC25A17 EIF3G RSF1 SORCS2 PNKP COPS3 RNF213 IARS1 FERMT2 SPNS1 VPS18 MTPAP NIFK CLIC1 CBX5 NDUFS3 ARHGEF3 MRPL19 CYP51A1 YME1L1 PYM1 KIF16B CMPK1 PGAM1 PKN2 LTV1 DCP1A MORC4 RPN2 MAGI3 OGA USP24 EIF2S3 TES SSR1 EARS2 NARS2 XRN1 CSE1L EPB41L2 TTK POLR3A GARRE1 DHX29 GORASP2 PEX14 STK4 CACYBP VPS26B UTP20 SNTB2 CNOT11 EDC4 TTC4 TALDO1 LDHA DDX19A POLR3C NDUFA13 SNX6 RAB8B STAU2 TSFM PSMD14 STRAP PALB2 FMR1 CORO7 PSMC6 PLK1 PDIA3 SMU1 PPP4R3B PSMA1 FOXK2 ACSL3 PDLIM5 RALYL CBS HECTD1 SYNE1 LIG1 AGK CNOT10 ANP32B RADX UGDH STK11IP NEMF NUP85 OLA1 MPP2 KDM5C UCHL5 PSMD13 MTCH2 PRKAA2 ATP1A1 PRMT3 QTRT2 KIF1A PYCR2 PAK3 NUDC GBF1 SNAP29 YWHAZ OGDH GFPT1 CAMTA1 ELAVL1 TMEM263 CDSN RPS6KA3 UTP11 IDE MRPL13 MAPK3 POF1B WASF3 PLAA XRCC1 NDUFS1 TUBGCP4 GNAS NCAPD3 ALDH1L2 PANK4 NMT1 GET4 SPATA7 DPM1 PMVK SKIC2 DIMT1 MSTO1 XIAP ESYT1 WDR75 CPSF3 TMX2 SERPINH1 PYGL EIF5B SIRT1 ETFA DDX19B DNMT3A NF1 PMPCB ABCB10 BAG3 PIP5K1A PKP2 DYNLT1 PLIN3 KRT80 PSMC2 PCBP1 PPM1F ACTN1 AKAP1 RAB3D CAPRIN1 GLO1 UBE2E3 PTBP1 AP1S1 STXBP4 RPS10-NUDT3 IMMT HMCES SPAG9 F8 CHMP5 NUP188 SERPINF2 ARFGAP2 SNX1 CTNNB1 ACBD3 AASDHPPT ATL3 ALDOA MRPL47 HK3 NUP160 FH EIF3L VMP1 SREK1 EIF2AK2 COQ8A HSPB1 ZFHX4 AGPS FKBP15 GNAI3 KLC1 TLK2 ARL8B YTHDF1 MRPS31 PPA2 MSN EIF3C TCF25 ARID3C TIMM23 HYOU1 LCLAT1 ILKAP PGRMC2 MPC2 NUP155 TOR1A CHMP2B VPS33A SPTBN2 FRYL MCMBP TIMM44 EZR SUPT16H SKIC3 SPATA33 IGF2BP3 DYNC2LI1 ATR RPSA RFK CACNA1G FDXR KIF22 ITPA PPIL2 TFRC GAK TRMT1L TARS2 GSK3A STAT1 APRT DARS2 ATP5PO GTF2H3 P4HB SPG7 EWSR1 XPO1 GRIP1 DERL1 CSN3 ATXN10 TBCD TFB2M MRM3 PRPF39 NF2 PFN1 PDHA1 DCPH1 DYNC1I2 RPS27A SBDS LPCAT1 MAP1S PTPN13 XPO7 IDH2 DDX3X PYCR1 POLR2A IMPDH2 USP39 G3BP1 LUC7L2 SPTA1 ISOC2 CARS1 HERC1 RAB1A SLC25A15 NFKB2 NSF SRP72 GNL1 RAE1 DRG1 UAP1 CCDC8 SRPK2 SEH1L RAB35 TNPO1 PARK7 BUB1B ABCC2 SRP9 NDUFA10 NCAPG2 POLR1B HAUS6 DIS3 VPS26A INTS1 GMPPA CLUH HNRNPUL2 SCYL1 EIF3A PDXDC1 MMACHC NAE1 INTS13 INTS12 RAB13 MAPK9 HSPE1 OCRL DHX16 INTS7 PDIA6 HMGN1 ADRM1 TRMT5 PIP4K2A SRP54 TTLL12 PSMC1 NME2 MAPK14 XIRP2 UBE3A EMC4 SEC63 ZNF629 DDX20 ERC1 ALDOC SMC4 RAVER2 VCP LRP12 IPO8 HDAC6 LARS1 RPS10 FASTKD4 MRPS9 DCAKD EPS15L1 MARCKSL1 LYN RINT1 UHRF1 ZYX SNX2 TNRC6B U2AF2 PPP1R8 TARS1 LONP1 AFG2A NGLY1 DLGAP5 DNAAF5 SUCLA2 UBE2D3 CDIPT PSMD6 SPTY2D1 SERPINB12 RHOT2 ZZEF1 WDCP FLOT1 SRRT KIFBP TONSL ECD CSTF3 RPS5 NT5DC2 MTR ALKBH5 PGD ZWILCH MBOAT7 SRM PAK4 FOCAD TMEM209 MAIP1 RPN1 CHMP4B IRAK1 EIF3E QRICH1 ARL6IP5 MTOR DHX30 ATAD1 TRIP12 GGH NAA35 H2AC19 RAB5B RPS17 PICALM BRAP UBE2O MAPRE1 ATP5PB CKB MRPL41 LRRFIP1 DDX49 TTC28 SCRIB UFL1 PTPN11 NAA10 SATB2 UBE2S TXNDC9 NAA15 COPE TRAP1 GNA13 UBLCP1 ENTR1 RAB5A VPS51 NUB1 GLS SLC25A24 PPA1 GPATCH4 EXOSC4 BYSL TTF2 CSRP2 COASY PSAT1 PPP1CB TIMM29 GNB3 RTKN CPT1A SPCS3 RAB14 UBE2I ARF6 DNAJC10 MRPS10 HOXD13 USP34 PIGT RANBP10 HACD2 ERCC3 CSDE1 HSPH1 HSPA4L RPL14 ADSL BAG2 PPP1CA FXR1 CTTN ATP6V0A1 RPAP2 PDE12 EHBP1 TGM3 EEF1A2 CSK MIDEAS DDOST GDI1 DTL PSMA4 MRI1 FAF2 RBFOX2 KDM5A MED24 NAA25 G3BP2 ATP1A2 TARDBP ACLY FAM91A1 ANXA6 P3H1 PSMD12 MELK PSD4 FSIP2 CHD1L H2BC1 ANXA2 RPL36AL PLCG1 TRMT10C CENPP ABCC4 TCOF1 SLMAP CS PPP1CC NUP42 FAT3 PLA2G4A EIF3I ENAH PELO KTI12 NMD3 EIF2A DHX40 POLG PLEC BRD3 RAB3GAP2 ZC3HC1 AP1G1 USP31 FARP1 ATP4A ACAD11 MRPS5 IWS1 APPL1 PRRC2C RRAS2 OXA1L POLR2B MRPS30 FARSA COXFA4 RBM19 CAPN1 COPS4 ATP6V1C1 TELO2 HEATR5B DNAJA3 OSBPL9 CLCC1 ALDH3A2 AK6 RRP1 SAR1A PFN2 GNAI2 AIFM1 UTP14C DYNLRB1 AP5B1 YWHAB TYMS EIF4G1 TFB1M TIMMDC1 U2AF1 MRPL23 EIF1AY PIGS SHROOM3 GNB4 ESS2 GATB AP2A2 RPS12 KDM4B CAMSAP3 LRRC41 CLINT1 AAR2 FUBP3 SCCPDH NUDCD3 MYCBP2 METTL17 TFCP2 NNT NAP1L4 DYNC2H1 RBM12 PUM1 CKAP2 CSNK1A1 HADHA TSLIG3A BCR ACP1 QNG1 PPP5C MAT2A RGPD1 ZNF622 KDM5B PI4KA TWF2 LRRC59 UNC45A CSNK1E EPB41 EPRS1 ST14 EXOSC8 MAP4K3 IGF2BP2 AKAP17A UQCRC2 PFDN2 SDCBP BCKDK RTCA SUMO2 IRF2BP1 CHTF18 FABP5 TAB2 UBAP2L FAM120A AP2M1 MED14 H2AC1 NCK1 CLPB HAX1 RTRAF TTI1 ATP6V1A ABCF1 HNRNPH3 ICMT TMED10 PKM PRPF38B DNAJA2 YARS2 ZNF445 ACO2 PPFIA1 MT-CO2 ACAD9 HSPA14 DTNB ACTR2 LRTM3 LIMD1 WASHC2A SHPK MRPS27 MAP3K1

Column: EMBJ-37-e100158-s003.xlsx-B_FAM35A_candidate_genes-Unnamed_2
Caption: the presence or the absence of DNA damage (+/− NCS; Fig EV6A and B, **Table EV2**)  Table EV2  Click here for additional data file
Genes (22): TRIM25 SHLD2 COPS6 CCT6A CHD2 CUL3 TRIP12 GTF2H3 CDC45 LIG1 FANCD2 COPS4 BABAM1 MAD2L2 ERCC4 RECQL CCT7 CDK3 MCM10 CUL5 DDB1 CUL4B

Column: EMBJ-37-e100158-s003.xlsx-B_FAM35A_candidate_genes-Unnamed_6
Caption: the presence or the absence of DNA damage (+/− NCS; Fig EV6A and B, **Table EV2**)  Table EV2  Click here for additional data file
Genes (28): CHD1L COPS4 WRN TRIM25 GTF2H3 CETN2 CHD2 LIG1 CUL3 RECQL GTF2H4 FANCD2 BACH1 COPS6 MAD2L2 CDC45 PARN PARP2 TRIP12 CDK3 POLG TONSL SHLD2 CUL4B CCT6A CUL5 CCT7 CDC7

Column: EMBJ-37-e100158-s002.xlsx-A_Rev7_MS_Gene_BFDR_0_05-Unnamed_1
Caption: found in both the AP‐MS and the BioID following NCS treatment (Fig 1A and **Table EV1**)  Table EV1  Click here for additional data file
Genes (317): SLC25A5 CTTN PRRC2C SKIC8 NSMCE1 RPL38 GTPBP1 SRPRA TNRC6B POGZ PGAM5 FARSB DDX20 SLC25A13 INTS1 NUP188 NOL10 EEF1A1 RRP12 CORO1C RAI1 STK38 KIF2C CHAMP1 RPL7 AATF CCT2 STAT3 H1-10 POLR2H SCAI TOMM22 FARSA SHPRH OGT ALDH18A1 MCM7 EHBP1 RO60 HEATR1 NOP58 MCM4 ALG13 AFG2A SUN2 RPL21 EEF1B2 MSH3 SRPRB FASN RPS13 MCU SENP3 ITPR1 TADA1 PRMT1 CHCHD3 KATNBL1 ERLIN1 RPS3A HSP90AA1 EEF1E1 ABCD3 SHMT2 GEMIN4 WAPL RPL35A TXLNA GK MAP1B RBBP7 CAPZB CAPRIN2 MED14 EIF2AK3 DIMT1 FYTTD1 EMC2 PRRC2A AKAP1 TUT7 UQCRC2 RSL1D1 PARN SND1 KATNB1 SLC25A11 LMNB2 TET2 RPL39 YWHAE EHMT2 TAF6L SMC4 UTP14A RECQL PPP2R2A NTPCR TAF5L WDR6 TIMM50 YEATS4 LSM12 PRORP NOC4L KIF2A STK38L FOXP1 KIF18B MACF1 POLR1A SKA1 GTF3C3 SLAIN1 RPS7 STAG2 IGF2BP3 MAP1S PEG10 PA2G4 TRIM25 SCYL2 RPN2 DNAJC11 SMC1A SERPINH1 PCM1 EMC7 SPTBN2 PES1 PPM1B SLC25A3 PURA SNRPN RPUSD3 MTREX ZNF24 EDC3 KATNA1 MTX2 TAB1 COXFA4 POLR1B UPF3B ASCC3 PHGDH EPPK1 MCTS1 INA HELLS ERLIN2 IBA57 CHAF1A CAPZA2 GIGYF2 ASCC2 LEMD3 STRAP SHLD2 IFIT5 MSH6 TP53 KIF5B VDAC1 RFC1 THEM6 SHROOM3 RPL11 PDS5B SSB DPY30 SLC25A1 TXLNG ATP5F1A SMN2 ZNF146 CEP70 NAP1L1 ACOT8 SSR4 RPS27 RRS1 CAD CHD3 GTF2I GTF3C1 MAP4 TADA3 HSD17B10 CCAR2 PPAN-P2RY11 CAPZA1 UQCRFS1 ARHGEF2 LAS1L RPN1 RPF2 CCT4 POLR2B NDUFA10 DYNC1H1 AFG3L2 PRR12 SARM1 ZMYM4 MEPCE LRRC47 RFC3 CCT5 EIF4A1 SSR3 VARS1 FXR1 YTHDF2 RPL13A IMMT CLTC LARS1 MYO19 PARD3 TOMM40 SMC3 CAMSAP3 RPL23 ATP5F1C NOP56 SUPT3H NSUN2 EEF2 REV3L EIF3C CPVL RPS6 ORC5 FAM120A EIF2S1 DHX37 SNRPD1 DNAH14 HDLBP RFTN1 HNRNPA0 PKP4 CLCC1 ARHGEF3 FOXP2 EEF1G SMC6 POLD2 RAD21 EIF5B G3BP1 TRRAP TCP1 ORC3 PI4KA CBX1 SGF29 IPO8 RADIL TECR MSH2 RPS18 OBSCN EIF2S2 RPL14 RPL7L1 DDX56 ADH1A ABCE1 RPL26 HSPD1 MCM5 RCL1 PURB RPS2 ITPR2 RCN2 RPS15A ATP2A2 HNRNPDL VRK2 GTPBP4 RTCB NCAPD3 SELENOM PBX1 CPSF2 PNKD GTF3C5 IRS4 DNAJA2 NUP85 POLR2A MRM3 SMPD4 SUPT7L GCN1 EDC4 SLC25A6 ATAD1 DKC1 NT5DC2 SMC2 CALM2 PCLO BAG2 PABPC4 DNAJA3 TMOD3 NDUFA9 KIF11 OBI1 DNAJA1 SRPK1 PKP2 CLNS1A
